Paper: PMC9034304
Source: Rummagene, which extracts columns of genes from supplementary tables. Genes are given as human symbols even where the study used another organism, and not in the table's order.

Column: mmc1.docx-3-gene_name
Caption: Multimedia component 1
Genes (5): CEBPA GAPDH PITPNC1 PPARG SLITRK4
